Source: Rummagene, which extracts columns of genes from supplementary tables. Genes are given as human symbols even where the study used another organism, and not in the table's order.

Genes (36): ABCA1, ACE, ALB, BAK1, BGLAP, CCN2, CD40, CRH, CTLA4, CTSG, CTSS, CXCL8, CXCR6, EPX, FASLG, HLA-A, HLA-G, HNRNPH1, IFNB1, IL6, KIR2DS2, LPO, MAPK8, MKI67, MYB, NGF, PSME3, S100A8, SOD2, TNFSF10, TPMT, TRAF3IP2, TRIM21, VIM, VTCN1, XBP1
Column: pone.0298447.s001.docx-0-322_Common_targets_of_RA_and_pSS_in_GeneCards_and_CTD_databases

Genes (35): ADIPOR1, ADIPOR2, AKT1, BCL6, CASP9, CCN1, CD4, CFLAR, COL1A2, CRP, CXCL1, CXCL12, F2R, FUT7, GPT, HLA-DPB1, HSPB1, IL10, IL12A, IL2, ITGAL, ITGB1, MMP9, MYD88, NFKBIA, PF4, PLA1A, PPARG, PRDM1, PSMB8, TNFAIP3, TNRC6A, TRIM63, TTR, TYRO3
Column: pone.0298447.s001.docx-0-322_Common_targets_of_RA_and_pSS_in_GeneCards_and_CTD_databases_1

Genes (36): ALPP, ANXA11, CALCA, CCL11, CCR7, CD247, CD274, CD28, CD40LG, CD58, CD8A, CXCR4, CYCS, CYP19A1, EGFR, ENO2, EZR, F2RL1, IL18, IL1B, IL23A, ITPR3, LILRA3, LTBR, MICB, MX1, NR3C2, SOCS3, SPP1, TFAP2A, THBD, TLR2, TNF, TNFSF4, TP53, TPI1
Column: pone.0298447.s001.docx-0-322_Common_targets_of_RA_and_pSS_in_GeneCards_and_CTD_databases_2

Genes (36): BCL2, CCK, CCL20, CCL4, CDKN3, COL4A3, CST3, CYP1A1, DLAT, EDN1, FCGR3B, FST, FSTL1, GADD45A, GAPDH, HIF1A, HRH2, HSPA5, IL12B, IRF3, LTF, MAPK1, NCF1, PSMB9, PTEN, SELE, SPTAN1, STAT4, TLR4, TNFRSF11B, TNFRSF17, TNFRSF1A, TNFSF13, TOP1, TREX1, VEGFA
Column: pone.0298447.s001.docx-0-322_Common_targets_of_RA_and_pSS_in_GeneCards_and_CTD_databases_3

Genes (36): AGTR1, ALOX5, AQP5, ARHGAP45, BCL10, CA2, CCL2, CD2, CD79A, CLU, CR1, CXCL11, DNASE1, F3, FPR2, GAD1, GSTM1, GZMA, ID3, IGF1, IL17A, IRF4, ITGA3, MIF, NFATC1, NOS2, P2RX7, PRKCD, PRL, PRTN3, RECK, SERPINH1, SPHK1, STAT3, TFRC, TGFB1
Column: pone.0298447.s001.docx-0-322_Common_targets_of_RA_and_pSS_in_GeneCards_and_CTD_databases_4

Genes (36): ADIPOQ, AIM2, CCL21, CCL3L1, CCR8, CD27, CD44, CD93, CTSD, CYP17A1, DDIT3, ESR1, FAS, H1-5, HMGB1, IL7R, IRAK1, IRF1, IRF5, IRF7, MBP, MMP3, MOG, MYC, NR4A2, PARP1, POMC, PTGS1, RORA, TAC1, TLR9, TNFRSF10A, TNIP1, VCAM1, VWF, XRCC5
Column: pone.0298447.s001.docx-0-322_Common_targets_of_RA_and_pSS_in_GeneCards_and_CTD_databases_5

Genes (36): ADA, ADCYAP1, CALR, CCL5, CD1D, CD55, CHRM3, CXCL10, CYP2D6, CYP4F3, F2, HSPA4, HSPD1, HSPG2, ICAM1, ICOSLG, IFNG, IL2RA, IL4, INS, ITGA1, JUN, NFKB1, NOS1, NOS3, NPY, NR3C1, NUCLEOLIN, OAS1, PLA2G7, PRLR, RETN, SELP, STAT5A, VDR, XDH
Column: pone.0298447.s001.docx-0-322_Common_targets_of_RA_and_pSS_in_GeneCards_and_CTD_databases_6

Genes (35): ADAM17, APAF1, AREG, BST2, CASP8, CD36, CD86, CEACAM5, CSF2, CTSB, CYP3A4, EIF2AK3, ELANE, GSTT1, HMGB2, HSPA8, IL1RN, IL21R, IL22RA1, IL23R, IL2RB, IL3, IL33R, LEF1, MAP2K4, MPO, MS4A1, PLAT, RELA, RPLP1, S100A9, TCP1, TGFA, THBS1, TRAF6
Column: pone.0298447.s001.docx-0-322_Common_targets_of_RA_and_pSS_in_GeneCards_and_CTD_databases_7

Genes (35): APOE, ATM, BAX, BCL2L1, C3, CASP3, CCL3, CCR9, CXCR2, FN1, FOS, GFAP, GTF2I, IL13, IL1A, INSR, ITGA2, ITGA4, ITGB2, ITPR1, KITLG, KLRK1, LAMB1, LCN2, MALT1, MUC16, PCNA, PDPN, PON1, SDC1, SELL, STAT1, TLR1, TLR3, TLR7
Column: pone.0298447.s001.docx-0-322_Common_targets_of_RA_and_pSS_in_GeneCards_and_CTD_databases_8

Paper: PMC10868835
